Paper: PMC6736241
Source: Rummagene, which extracts columns of genes from supplementary tables. Genes are given as human symbols even where the study used another organism, and not in the table's order.

Column: pone.0222305.s009.xlsx-工作表1-mutation_copynumber
Caption: Specific subunits of SWI/SNF complex with mutation frequency more than 10% in certain cancers.(XLSX)  Click here for additional data file
Genes (8): ACTL6A, ACTL6B, ARID1A, BRD9, DPF1, PBRM1, SMARCA4, SMARCD3

Column: pone.0222305.s004.xlsx-Sheet1-GENE-NAME
Caption: overlapping differential expressed genes involved in these two pathways has been shown in the **S3 Table**  The overlapping genes of ACTL6A and BRD9 knockdown.(XLSX)  Click here for additional data file
Genes (29): AKR1C1, AKR1C2, AKR1C3, ALDH3A1, ARL6IP4, ATP5ME, CCN5, CRYAB, EIF3A, ENO3, HMGN2, IFI27L2, MUC1, MYC, MYL6B, NDUFB1, NQO1, PACSIN3, PFDN5, PFDN6, RAB13, S100A13, S100P, SLPI, SNCG, SNX12, STT3B, TMED4, UBL5

Column: pone.0222305.s005.xlsx-Sheet1-ribosomal
Caption: genes of these two pathways across 31 cancer types in a table in the **S4 Table**  mRNA changes for the affected genes of these two pathways across 31 cancer types.(XLSX)  Click here for additional data file
Genes (49): MRPL12, MRPL19, MRPL21, MRPL24, MRPL27, MRPL28, MRPL30, MRPL33, MRPL34, MRPL36, MRPL4, MRPL9, MRPS11, MRPS15, MRPS16, MRPS2, MRPS21, MRPS7, RPL10, RPL10A, RPL11, RPL12, RPL13, RPL18, RPL18A, RPL19, RPL21, RPL23, RPL24, RPL26L1, RPL28, RPL29, RPL31, RPL35, RPL35A, RPL36AL, RPL7, RPLP0, RPLP1, RPLP2, RPS13, RPS14, RPS2, RPS3A, RPS6, RPS7, RPS9, RSL24D1, UBA52

Column: pone.0222305.s005.xlsx-Sheet2-oxidative_phosphorylation_for_actl6a
Genes (35): ATP6V0E1, ATP6V1A, ATP6V1C1, ATP6V1E1, ATP6V1F, COX5A, COX5B, COX6B1, COX7A2, COX8A, CYC1, NDUFA1, NDUFA11, NDUFA13, NDUFA7, NDUFA8, NDUFAB1, NDUFB1, NDUFB11, NDUFB8, NDUFB9, NDUFC2, NDUFS2, NDUFS3, NDUFS5, NDUFS6, NDUFS8, NDUFV1, NDUFV3, SDHB, SDHC, SDHD, UQCR10, UQCRB, UQCRQ

Column: pone.0222305.s007.xlsx-工作表1-Gene_A
Caption: data, co-mutation relationships between these genes were discovered in the SWI/SNF complex, shown in **S6 Table**  Co-mutation relationship among subunits of SWI/SNF complex.(XLSX)  Click here for additional data file
Genes (8): ACTL6A, ACTL6B, ARID1B, ARID2, DPF3, SMARCC1, SMARCC2, TP63

Column: pone.0222305.s007.xlsx-工作表1-Gene_B
Genes (8): ACTL6A, BCL11B, BCL7B, BRD9, PBRM1, PHF10, SMARCD1, SMARCD3

Column: pone.0222305.s002.xlsx-工作表1-MUTATION
Caption: and amplification rate of each gene in 25 cancers were also listed in the **S1 Table**  The mutation frequency of each subunit within SWI/SNF complex in 25 cancers.(XLSX)  Click here for additional data file
Genes (27): ACTB, ACTL6A, ACTL6B, ARID1A, ARID1B, ARID2, BCL11A, BCL11B, BCL7A, BCL7B, BCL7C, BRD7, BRD9, DPF1, DPF2, DPF3, PBRM1, PHF10, SMARCA2, SMARCA4, SMARCB1, SMARCC1, SMARCC2, SMARCD1, SMARCD2, SMARCD3, SMARCE1
